Paper: PMC12035324
Source: Rummagene, which extracts columns of genes from supplementary tables. Genes are given as human symbols even where the study used another organism, and not in the table's order.

Column: sj-pdf-2-imr-10.1177_03000605251332204.pdf-0-Gene_symbol
Genes (28): ACTL6A, ASF1A, ATM, BLM, BRCC3, CHD9, CUL4A, FANCL, GADD45B, GTF2H3, GTF2H5, HERC2, HLTF, NBN, NUCKS1, PARP2, PCNA, PER1, PMS1, PSMD14, RAD51AP1, RECQL, RPA1, RRM2B, SMARCA5, SMC3, ZFYVE26, ZHX1

Column: sj-pdf-2-imr-10.1177_03000605251332204.pdf-2-Genes; sj-pdf-2-imr-10.1177_03000605251332204.pdf-3-Unnamed_0; sj-pdf-2-imr-10.1177_03000605251332204.pdf-4-IFNB1; sj-pdf-2-imr-10.1177_03000605251332204.pdf-6-SERPINB10
Genes (29): ATG5, ATG7, BECN1, CASP3, CASP9, CDKN1A, CDKN2A, CSF2, CXCL1, IFNA1, IFNB1, IL13, IL17A, IL18, IL1A, IL1B, IL25, IL33, IL4, IL5, IL6, IRF3, NFKB1, PTEN, SERPINB10, TBK1, TGFB1, TNF, TSLP

Column: sj-pdf-2-imr-10.1177_03000605251332204.pdf-5-ATG7
Genes (30): ATG5, ATG7, BECN1, CASP3, CASP9, CDKN1A, CDKN2A, CSF2, CXCL1, IFNA1, IFNB1, IFNG, IL13, IL17A, IL18, IL1A, IL1B, IL25, IL33, IL4, IL5, IL6, IRF3, NFKB1, PTEN, SERPINB10, TBK1, TGFB1, TNF, TSLP

Column: sj-pdf-2-imr-10.1177_03000605251332204.pdf-7-IL1B
Genes (20): ATG5, ATG7, BECN1, CASP3, CASP9, CDKN1A, CDKN2A, CSF2, CXCL1, IL13, IL17A, IL1A, IL25, IL33, IL4, IL5, PTEN, SERPINB10, TGFB1, TSLP
